Gene lists read by software from the paper's tables and supplementary files (Rummagene). Names were converted to human gene symbols, whatever the organism studied; row order is not kept.

Genes (7): ABCA1 APOE NOTCH1 SEC16B SIK3 SLC39A8 TM6SF2
Column: 40560_2025_782_MOESM1_ESM.pdf-1-Gene

Paper: PMC11841007
